Paper: PMC2903630
Gene lists read by software from the paper's tables and supplementary files (Rummagene). Names were converted to human gene symbols, whatever the organism studied; row order is not kept.

Column: v1.xml-Table_2-Symbol
Genes (15): MYL3, CAV3, MYLK2, TTN, MYL2, TPM1, ACTC1, TNNT2, PLN, TNNC1, MYOZ2, TCAP, MYH6, MYH7, MYBPC3
